Paper: PMC9822106 (part 48 of 178)
Source: Rummagene, which extracts columns of genes from supplementary tables. Genes are given as human symbols even where the study used another organism, and not in the table's order.

Column: pcbi.1010761.s009.xlsx-Endo_GEMs-V5403
Genes (25): SUMO4, ZNF615, ZNF263, H2BC15, TNIK, ZNF845, P2RX7, KRT13, NPPC, NLRC3, LRRC8B, PRSS8, CYYR1, TLR2, RELT, LIN7A, NUPR1, MAP3K12, IFITM1, PYROXD1, GNLY, JUP, TGFBR3, UBR2, DBT

Column: pcbi.1010761.s009.xlsx-Endo_GEMs-V5404
Genes (26): DRAXIN, COL13A1, ANGPTL2, AMZ1, GIMAP5, ABI3BP, GNA15, UBASH3B, PTGS1, TMEM158, EMILIN2, TPRG1, COL1A1, IQCN, TESPA1, ZNF80, ZBP1, LGALS7, IFI6, ANKAR, CLDN14, LAMP5, ZBTB22, EPB42, EIF4E3, C16orf54

Column: pcbi.1010761.s009.xlsx-Endo_GEMs-V5405
Genes (21): TUBB2B, TCFL5, LRG1, CBFA2T2, GDF10, ZBTB34, FBLN1, MXRA5, LIPT2, PTPRG, CYTH3, ALDH3A1, RGS4, SHISAL2A, F13A1, ZNF551, ZNF502, ASB1, COLGALT2, CATSPER2, ADRB2

Column: pcbi.1010761.s009.xlsx-Endo_GEMs-V5406
Genes (24): ZNF324, CARNS1, CIART, AMT, TCAP, KLRC4, GNG4, STAG3, PRMT9, AKAP5, EFEMP1, INHBA, ZNF571, DKK1, SFN, MUC4, VPS9D1, FAM184B, PRRT2, HARBI1, RNF157, TVP23C, S100A12, LRRC8D

Column: pcbi.1010761.s009.xlsx-Endo_GEMs-V5407
Genes (22): GNG4, KLK10, ELF4, TMEM154, TOGARAM2, MAL2, SLC1A7, FAM167B, ETFDH, GCNT1, HCAR2, PPIAL4G, NEXN, ZNF687, CACNA1A, ZNF227, TFPI2, BASP1, CES1, ZNF865, CCDC9, AURKB

Column: pcbi.1010761.s009.xlsx-Endo_GEMs-V5408
Genes (22): SLA, ENPEP, NRG1, LMOD3, LTF, PPM1N, TNFRSF9, RNF135, CALML5, CCNB2, FUCA1, COX4I2, SOD3, IGFBP5, MYB, AOC1, SPRR3, HIC2, UTS2, PTGDS, KLHL17, DIABLO

Column: pcbi.1010761.s009.xlsx-Endo_GEMs-V5409
Genes (22): PEX1, VPS26B, DEFB1, IL26, ZBTB41, CES1, MLYCD, RUNX1T1, RIPOR2, PITPNM2, GARIN2, PRKAR2B, TMEM191C, SLC25A35, TMEM88, ZBTB49, PLCL2, CLEC4E, CYB5R5, FDXACB1, CFP, CARF

Column: pcbi.1010761.s009.xlsx-Endo_GEMs-V5410
Genes (22): ZNF74, KBTBD3, TCEANC2, ZKSCAN8, GNA15, PPM1L, CD300E, KBTBD11, TWIST2, SLC25A40, TMTC1, IKZF4, CTSG, UBE2C, LCN2, ZNF80, CD52, KRTDAP, AARSD1, PARP8, LOXL1, LGALS3BP

Column: pcbi.1010761.s009.xlsx-Endo_GEMs-V5411
Genes (25): ICA1L, GZMB, BCKDHA, SERPINB4, TANGO2, RGS3, NFYA, GZMK, TRIM46, CCDC9, ARK2C, ALDH2, TMEM182, ADAM28, MT1G, CD209, MICAL3, CA2, HSPBAP1, CD1C, AP1S3, EME2, PLAUR, TNFSF13B, GPRC5A

Column: pcbi.1010761.s009.xlsx-Endo_GEMs-V5412
Genes (24): EFEMP1, AJM1, LIPT1, H1-3, QTGAL, PID1, MXRA8, PITPNM1, DOK3, MPZL2, CFP, NEIL2, TNFRSF1B, CDCA7, ZNF776, FAM110D, GPR171, CNNM2, ZC2HC1C, ZNF10, C1orf162, TMEM86B, S100A11, AQP9

Column: pcbi.1010761.s009.xlsx-Endo_GEMs-V5413
Genes (26): CNTRL, CD74, MBNL3, SELP, C19orf38, UBE2C, LRIG2, AQP9, CR1, ABCB1, RFNG, ARL11, FOS, CLEC10A, PTN, HOPX, HEMK1, C3, GOLGA7B, DDX3Y, PI3, NLRP12, IRF8, S100A12, FBLN5, SCIMP

Column: pcbi.1010761.s009.xlsx-Endo_GEMs-V5414
Genes (23): NECTIN4, SETBP1, MEGF9, SELL, C10orf95, GAPT, SPEF2, PCSK5, SHTN1, CSF3R, BLK, EPHB6, LYRM9, ZNF395, KRT6B, AGR2, LRRC8D, NOTCH2, VAV1, SSX2IP, TNFRSF18, KLK5, ABTB3

Column: pcbi.1010761.s009.xlsx-Endo_GEMs-V5415
Genes (25): VNN2, LLGL2, ZNF385D, CLDN7, NPIPB15, MFAP2, MASP1, H3-5, TTC9, ZNF862, ZNF766, TRAF1, AJM1, TDRD9, MMP25, KIR2DL1, SARM1, UGDH, TOP3A, SFN, APOA1, BICC1, KRT13, CENPV, KIAA1328

Column: pcbi.1010761.s009.xlsx-Endo_GEMs-V5416
Genes (27): ZCCHC24, DNAAF1, PFN2, BRD1, PCBP3, PTHLH, HDC, SAMTOR, TTLL4, HHAT, STX11, HOXB2, PM20D2, SARDH, ARHGAP11B, DGKD, IRAG2, STMN3, LRIG2, ZNF624, SPN, ZNF586, NUDT19, EID3, GDPGP1, PILRA, SPI1

Column: pcbi.1010761.s009.xlsx-Endo_GEMs-V5417
Genes (25): TANGO6, RAMP1, PARD6A, CCDC142, NEXN, HNMT, RARRES1, LRRC7, TMOD1, CD24, TMEM63A, FTH1, PITX1, AKR1B10, ATP5MGL, SCN9A, GFOD1, DUSP10, CMKLR1, ADAM12, ARSB, ZNF117, NIBAN1, ZNF184, LSR

Column: pcbi.1010761.s009.xlsx-Endo_GEMs-V5418
Genes (25): EPCAM, KIAA1958, ZNF808, RNF19B, ADGRL2, TXNIP, ZNF700, KIAA0586, ZNF48, MYO1F, RPL7, CTSC, PPIL2, TMPRSS11B, BHLHE40, RPS29, PTGIS, TMTC1, GK, BIRC5, IGSF6, RLN2, ASPHD2, N4BP3, COXFA4L2

Column: pcbi.1010761.s009.xlsx-Endo_GEMs-V5419
Genes (20): ID4, PPP2R2B, HIRA, GZMA, CHCHD6, ECM1, AIF1, IL33, ZNF589, CYP1B1, EFNA5, NPAT, KRT19, NUSAP1, GNA15, KCTD21, HBB, SSX2IP, CHI3L1, PIK3CD

Column: pcbi.1010761.s009.xlsx-Endo_GEMs-V5420
Genes (21): PRSS22, KYNU, CALML3, CD79A, MILR1, EGFL6, STAG3, KLHL25, GZMA, SULT1A3, S100A7, ISG15, TGM1, PDCD1, ZNF461, EPS8, IFI30, BICDL1, ZNF200, EGR2, ITIH5

Column: pcbi.1010761.s009.xlsx-Endo_GEMs-V5421
Genes (20): ZNF689, ACKR1, NCF1, KCNN4, DLEU7, CD72, ACACB, FST, HACD1, CHIT1, EEIG1, ZNF383, CRISPLD2, KCNJ2, RNASE6, DMGDH, USP6, IL10RA, PPM1K, FTL

Column: pcbi.1010761.s009.xlsx-Endo_GEMs-V5422
Genes (26): NCF4, HBA1, ZNF253, DAPK2, ZNF432, OPRL1, MR1, BNC2, SLC9B1, MBNL3, GPC3, IL33, DNASE1L3, LILRA6, PRIMPOL, CD5, PRDM8, CST3, UCHL1, BFSP2, EIF5A2, GPR65, PERP, ZKSCAN3, PFKFB4, ALPK1

Column: pcbi.1010761.s009.xlsx-Endo_GEMs-V5423
Genes (21): LIN7A, HAL, PARP16, CTC1, MATN3, BBS9, TOP2A, HACD4, CLDN11, ZBTB14, SMIM43, DSG3, FGD2, JDP2, TNNI2, CRTC2, GADD45G, CCR6, CCDC88B, LIPE, PIK3C2B

Column: pcbi.1010761.s009.xlsx-Endo_GEMs-V5424
Genes (26): LILRA2, ZNF665, ADAM28, RNF135, C2CD2L, ZNF429, SSX2IP, TC2N, STAT4, SAT1, RAPGEF6, CTSG, FCRL5, DHX57, CDH23, MYL2, NFIL3, PIF1, BCL2L14, CA2, POSTN, KIR2DL4, SNX20, MFAP2, PTGS1, KDM1B

Column: pcbi.1010761.s009.xlsx-Endo_GEMs-V5425
Genes (29): FAS, ZNF184, LRRC75A, MAP1A, F13A1, PROX1, CARD11, S100Z, MNDA, ADM5, GPR183, CCL23, H2AC25, GPX2, RBP7, SPINT2, ACSS1, TRIM46, TCIM, APOBR, FOXP4, HDDC3, CAPG, RAB37, PIGR, MAGIX, MSMB, IKZF3, ZNF441

Column: pcbi.1010761.s009.xlsx-Endo_GEMs-V5426
Genes (25): CD1D, FPR2, ECHDC2, IKBKE, TIGD7, RAB37, LPAR2, PDE4A, STMN3, LYG2, SHROOM4, APOM, IFI30, PTPRJ, SLC45A3, TMEM40, CLEC12A, CDK19, TMC5, ADAM12, FADS3, PELI2, SGSM1, HACD4, C1QC

Column: pcbi.1010761.s009.xlsx-Endo_GEMs-V5427
Genes (20): SPRR2A, MYL2, SELE, TNFSF15, BKGD, CES1, MATK, EGR2, RNF214, CGAS, LTB4R, RRM2B, BNC2, TSPAN32, SRGAP3, LRRC2, THY1, OLFML2B, HPGD, CHML

Column: pcbi.1010761.s009.xlsx-Endo_GEMs-V5428
Genes (22): SOD3, CACNA1A, ZNF879, RLN1, MMP13, LEPR, UBASH3A, MAP1A, DUSP10, CCNA2, PDE4A, OSCAR, POU2F2, CD69, AQP9, DCAKD, YY2, MARCO, GMPR, PAK1, ZNF169, KRT7

Column: pcbi.1010761.s009.xlsx-Endo_GEMs-V5429
Genes (23): UBASH3A, LUM, CHRNA1, MBOAT1, PRPF18, MSLN, GALNT6, PTPN22, SFRP2, CNFN, CDK1, SYT15, SLN, MXRA8, S100A9, SPRR2G, AMZ1, JAKMIP2, IL10RA, ABTB3, TTC9, CXCR3, ZNF569

Column: pcbi.1010761.s009.xlsx-Endo_GEMs-V5430
Genes (20): CD68, C3orf62, TPCN2, ZBTB34, CXADR, TENT5A, AGL, CEP126, HBA2, FCMR, QPCT, CCR1, SENP3, HPGD, RND1, MYL1, NOTCH2, TVP23C, LAT2, HAS1

Column: pcbi.1010761.s009.xlsx-Endo_GEMs-V5431
Genes (21): PAXIP1, TNFSF14, SPON2, SYK, GPR160, LMTK1, FILIP1L, RUBCNL, TACC3, S100A4, GZMH, FGFBP2, ITGAM, LGALS2, RASSF4, VPS9D1, SAMSN1, HP, NFYA, ZNF251, ZNF275

Column: pcbi.1010761.s009.xlsx-Endo_GEMs-V5432
Genes (22): TMLHE, CNNM2, PRKCA, ZNF628, GJB2, PPP1R12C, ADTRP, CMPK2, CDKN2C, TNFRSF1B, SARDH, CES1, ZBTB37, AKR1C2, NIBAN1, GATD3, CDC42EP4, CAMKK2, NINL, LGALS7, NIBAN3, FAM184A

Column: pcbi.1010761.s009.xlsx-Endo_GEMs-V5433
Genes (25): CPEB3, BLM, ZBED2, UBXN2B, LY9, PLAGL1, IPMK, SPMIP8, GPRC5A, RBP5, SLCO2A1, P2RX7, RIPK3, IGSF22, ANKRD55, CCDC3, CSF2RA, CYSLTR1, PLEK, KRTDAP, RAB33B, NAA30, TAF1A, LTB, MYBL2

Column: pcbi.1010761.s009.xlsx-Endo_GEMs-V5434
Genes (22): GPX3, THBS4, NFKBID, SLA, TAB3, POLR2J2, MMP3, LRP1, MAL, IL3RA, MFAP5, JDP2, KLHL15, DPYD, SLC4A8, FCGR2B, RGS9, CP, FBP1, IKZF2, ZSCAN16, AIF1

Column: pcbi.1010761.s009.xlsx-Endo_GEMs-V5435
Genes (23): ZDHHC2, PLXNC1, FBLN5, UCN, MPZL2, TMEM164, RETN, LRRC69, DERL3, SLC25A45, CENPL, VEGFA, ITK, SIDT1, ZNF786, CYTH3, H3C10, ATP1B3, MYL2, CD79B, UBE3D, KRT16, TAS2R4

Column: pcbi.1010761.s009.xlsx-Endo_GEMs-V5436
Genes (20): ZNF589, TSPAN1, HDAC10, MATN3, EIF4E3, GPR27, PITX1, LRIG1, STC2, UTY, OTOA, COL11A1, SPRR2E, ITPR1, NLRP12, HTRA3, GADD45B, BCAS4, STX1A, CALHM6

Column: pcbi.1010761.s009.xlsx-Endo_GEMs-V5437
Genes (25): PDE3B, RAMP1, FMO4, GJA4, MCTP2, HLX, NSUN5, HACE1, EMILIN2, NAPEPLD, CXCR2, MMP10, POMC, SCX, IL4I1, PLEKHN1, PANK4, GZMA, ZBTB2, ATP5MGL, NUSAP1, SPON2, IL2RB, PTGER2, MT1H

Column: pcbi.1010761.s009.xlsx-Endo_GEMs-V5438
Genes (23): TF, ABCA2, SESN3, TOX, IGHMBP2, GDF10, GMIP, ZNF41, CDH11, GAPDH, NRL, DUSP4, SYP, HBB, PATL2, PFKFB4, STEAP1, PABPC1L, DPY19L3, PHAF1, CHIT1, NMUR1, PPP1R3D

Column: pcbi.1010761.s009.xlsx-Endo_GEMs-V5439
Genes (20): FST, TNFSF14, CCDC9, MEI1, ACKR3, AKAP12, UBOX5, AUTS2, LRRC69, TRPS1, S100A14, LILRA5, ZNF107, PIEZO2, LIF, FRMD3, CTSB, SMCR8, CD27, TGFBI

Column: pcbi.1010761.s009.xlsx-Endo_GEMs-V5440
Genes (26): OASL, SULT1A1, TMEM229B, CXCL10, FCHSD1, TMLHE, ITK, GAB3, ZNF14, PNOC, GMPR, ZMAT1, AXL, CLEC2D, ZNF665, FSD1, NTRK1, PIF1, COLEC12, CLDND2, LMTK3, CCDC28A, LY6D, LILRB3, RNF144B, C2CD4B

Column: pcbi.1010761.s009.xlsx-Endo_GEMs-V5441
Genes (22): IFNG, RAB11FIP2, APOBEC3F, SEMA4A, IL11, SEMA3A, TIGD7, SLC45A3, LILRB1, IGSF22, KYAT1, PM20D2, KBTBD3, FCN1, KLK6, NPIPB15, EPB42, HS3ST3B1, RGS18, ZNF41, CDHR3, SEMA3B

Column: pcbi.1010761.s009.xlsx-Endo_GEMs-V5442
Genes (28): CDC20, ALDH3B1, MAGEE1, GPNMB, BRPF3, CTSW, KLHL6, RAD51B, FBP1, RAB20, CALML5, HBA1, TVP23C, H4C5, LRRC2, IL2RA, LIMD1, ADCY7, IPMK, ADH7, THBS2, SORL1, TMEM158, HSPA6, FN1, RND1, JAML, FAS

Column: pcbi.1010761.s009.xlsx-Endo_GEMs-V5443
Genes (24): AGO4, IL1R2, SP4, IGF2, UBE2C, CPA3, CATSPER1, FMO4, SPN, PKHD1L1, SPNS3, SERPINB4, MS4A2, MAP3K5, RCOR3, SPEF2, ZNF441, CD248, SORL1, ZNF773, RNASE1, PIP5K1B, PCLAF, MUC1

Column: pcbi.1010761.s009.xlsx-Endo_GEMs-V5444
Genes (27): ZNF502, DSC2, CLU, CCDC142, C5orf63, CYSLTR1, SDR42E2, ITPR2, TRIM73, SARM1, TAGAP, KCNJ2, F8, FLT4, GZMA, RBM34, CLEC11A, CSF2, FAM13A, FASLG, MYBL2, TMEM176B, CXCL16, GASK1B, SLC7A11, CDCA7, PTCH2

Column: pcbi.1010761.s009.xlsx-Endo_GEMs-V5445
Genes (26): LRRC37B, PGF, ZBTB7B, RHCG, RRAD, TFR2, SRGAP3, CEP192, FCHO1, OAS2, COL10A1, ALPK1, PTN, PTGER2, SNX18, TCL1A, ABHD15, ZNF329, MME, TRABD2A, TRIB3, IRF5, SERPINB2, CLDN4, PLXDC2, MSC

Column: pcbi.1010761.s009.xlsx-Endo_GEMs-V5446
Genes (23): ZFP82, AMZ1, STAT6, SPI1, MASP1, MPV17L, PTGES, PNP, HDAC9, HUS1B, MTHFSD, IL6, DERL3, LILRA2, POMC, RPL3, STAT4, RGL4, NEO1, JAML, CDHR3, PCSK5, MYO7A

Column: pcbi.1010761.s009.xlsx-Endo_GEMs-V5447
Genes (23): SPRR2A, LIN7A, CLDND2, MINDY1, TNFRSF8, MMAA, DKK1, SCT, TMED8, TET3, ACSL1, MCTP2, MAP1LC3B2, PRELP, ELAPOR1, KRT6B, FMOD, ITGB8, AKR1C2, NATD1, BAMBI, RNGTT, NPAT

Column: pcbi.1010761.s009.xlsx-Endo_GEMs-V5448
Genes (22): FKBP4, GPR183, SPN, EAF2, ANKRD35, CEACAM21, DSE, LYG2, GSTP1, SAA1, RTN1, LRRC15, PCNX2, OXNAD1, ZNF41, CSF1R, IL1R2, EMILIN2, DMGDH, SPRR2G, STEAP2, H4C5

Column: pcbi.1010761.s009.xlsx-Endo_GEMs-V5449
Genes (23): GAB3, CXCL12, CCNB2, KIAA0513, ZNF595, ACTR3B, ITGB8, MMP9, MSI2, ITGA10, FMO5, MROH8, KIF19, CEBPA, ZNF563, EIF3C, TMPRSS2, TNFSF13B, ITM2A, ZNF8, LTF, KLF8, CCR4

Column: pcbi.1010761.s009.xlsx-Endo_GEMs-V5450
Genes (21): CLDND2, ZNF700, PIGM, WFDC2, MSC, PTCRA, ARHGEF26, RASA4, CIITA, PLA2G7, MASP1, ICOS, RNASE7, DOK3, FBXO31, XCL2, GNAO1, P2RX7, DNAJC27, EHBP1L1, CASS4

Column: pcbi.1010761.s009.xlsx-Endo_GEMs-V5451
Genes (24): GMIP, NOCT, OTUD7A, H2BC5, FAM184A, CAPS, RAP1GAP2, TREM2, ZCWPW1, MXRA5, POMC, ADGRG1, BTK, GARIN2, AMIGO2, RNGTT, INO80B, FST, GAS1, MYL1, UCHL1, SERPINB2, BICC1, PPP1R14A

Column: pcbi.1010761.s009.xlsx-Endo_GEMs-V5452
Genes (21): IGSF22, CDKN2A, S100A2, SERPINB5, SPNS3, EMB, ZNF816, CEBPB, PDE3B, FOXO4, GTSF1, ZNF10, AGR2, AQP3, MMP9, CD96, TUBB2B, TMEM154, ALOX5AP, HARBI1, MIGA2

Column: pcbi.1010761.s009.xlsx-Endo_GEMs-V5453
Genes (24): SFRP2, PRKCD, C1S, LRRK2, NECTIN4, DGAT2, GATD3, ITPRIPL1, ZNF700, CES4A, CXCR5, LRRC2, APLNR, HOPX, CTSV, LRIG1, AP3S2, PATZ1, APOBEC3A, KRT80, TPRN, IPCEF1, SYT5, TTC7A

Column: pcbi.1010761.s009.xlsx-Endo_GEMs-V5454
Genes (20): IER3, VNN1, SORL1, ZNF816, ADH7, CCDC142, ICOSLG, ALDH5A1, OLFML2B, PRR7, ARID3B, PPP1R21, TCN2, TBC1D24, NXPH4, KICS2, CCDC170, RUBCNL, SIGLEC1, FAM184A

Column: pcbi.1010761.s009.xlsx-Endo_GEMs-V5455
Genes (25): FCRLB, MGST1, PLEKHH2, LY86, CENPL, ZNF439, SDR42E2, CD52, IL1RN, H4C5, CYYR1, IFIT1, IQCB1, TRAF6, CHD1L, ITGB6, CRCT1, UPK1B, ZNF14, ACTA1, PPP2R2B, LGALS9B, GHRL, HAL, CALHM6

Column: pcbi.1010761.s009.xlsx-Endo_GEMs-V5456
Genes (25): WNT2, PLAC8, PARP16, VCAM1, COMP, TMIGD2, ADGRE2, PLAC9, ANKAR, MITF, MAML3, COCH, CCDC184, NCOR2, SLC35E2B, PLA2G6, CHN2, TLR2, LYZ, DSC2, VIPR1, RIPOR2, GK, PARD6A, VCAN

Column: pcbi.1010761.s009.xlsx-Endo_GEMs-V5457
Genes (23): TAS2R4, E2F5, FGF7, CRTAM, PAQR6, ZNF550, SHISAL2A, KLF5, ASPM, LYPD2, IFI30, SMOX, MGST1, MAL2, RCAN2, CYYR1, CPEB3, HSPA1L, GPRC5A, S100A14, TNFRSF9, GPHRB, CATSPER2

Column: pcbi.1010761.s009.xlsx-Endo_GEMs-V5458
Genes (25): SIDT2, ASB2, CAPRIN2, RELCH, DGCR6, KRT6A, PRKCB, ZCWPW1, PNOC, PM20D2, UTF1, CIMIP2B, CCR6, DENND2D, ECM2, SPN, GDPD1, CDC20, ZFAT, CCL4, CATSPERG, ZC3H6, PARP6, RAD51D, ENHO

Column: pcbi.1010761.s009.xlsx-Endo_GEMs-V5459
Genes (26): CDKN2A, SLC25A45, CD69, HCAR2, PRCD, ACTB, JAKMIP1, KIF20B, UBOX5, H4C5, GNG4, AFF3, KRTDAP, KLHL25, NOTCH2, DST, EPCAM, PPP1R3F, PTGDR, SPRR2D, CLIC5, SDR42E2, TAGAP, PLEKHA2, TMEM176B, PACSIN1

Column: pcbi.1010761.s009.xlsx-Endo_GEMs-V5460
Genes (25): HBB, PIGA, LYPD3, CLIC3, IL33, NFYA, GEM, MACIR, ASNS, ZNF582, MMP9, PDE6B, VNN2, CLEC10A, ACKR1, CALML3, MYB, FOLR2, HERC6, COL7A1, ZAP70, BST1, PLK1, CD28, TNFRSF18

Column: pcbi.1010761.s009.xlsx-Endo_GEMs-V5461
Genes (21): SLC16A11, PLB1, TREM1, KCNA3, PTGDS, CUL9, ZNF879, TXNDC16, KLHDC7B, TMEM273, LRRC69, POSTN, ZNF222, ZFPM1, SEMA3C, HCAR2, PTCH1, PTGER2, SETBP1, PDZD4, RIC3

Column: pcbi.1010761.s009.xlsx-Endo_GEMs-V5462
Genes (23): DIRAS3, GALNT6, PLEK, ZNF813, MORN3, ADHFE1, SELL, NEMP2, HBA2, TMEM191B, GRAP2, ANKRD55, TMPRSS2, ANKRD22, ZEB2, G0S2, SLC11A1, ACTC1, CCNB2, SLC25A30, SAA2, RALGAPB, ABTB3

Column: pcbi.1010761.s009.xlsx-Endo_GEMs-V5463
Genes (22): FXYD7, SDC1, ZFAT, WNT5A, METRNL, KLK10, DNASE1L3, HBB, TK1, H4C16, EREG, ZBTB22, PRICKLE4, IL1RAP, VILL, LAIR2, ARRDC4, KCNE4, SLC16A6, VMO1, TREM1, RETN

Column: pcbi.1010761.s009.xlsx-Endo_GEMs-V5464
Genes (24): GBP5, VSTM1, RIC3, RNASE7, ELF3, VAV3, FGFBP2, MTFP1, CCL7, PCDH9, KCNE3, ELL2, IFI30, APLNR, STXBP2, C1QC, SERF1A, FCRLB, CD226, DNAJB4, GNAO1, MS4A4A, FRAT2, SMARCD3

Column: pcbi.1010761.s009.xlsx-Endo_GEMs-V5465
Genes (23): ZNF829, FRZB, MYEF2, WHRN, C11orf21, COL9A3, CLMB, MAN2B2, MORN3, UBE2V1, EEIG2, ARHGEF6, ADAMTS5, FAM13C, TNNC2, ZNF844, PRF1, SPRR2F, CYSLTR1, ARL17B, DOCK11, GAPT, FCAR

Column: pcbi.1010761.s009.xlsx-Endo_GEMs-V5466
Genes (23): KLHL26, ZFPM1, MYLK, SLC7A5, TXNIP, ZNF841, RNASEL, GZMA, KCTD7, NBPF10, SAP25, RGS9, PTGES, CD96, CLDN7, TMOD1, YOD1, ZNF646, CSF3, TACC3, FCRL6, FAM162B, SPMIP4

Column: pcbi.1010761.s009.xlsx-Endo_GEMs-V5467
Genes (26): PMCH, SLC24A4, CHKB, DOCK10, PAQR8, TOX2, PTHLH, MSR1, ZNF296, TENT5A, NCDN, NPIPB4, STEAP1, SEMA4F, GDPD5, SSBP2, MGST1, SLFN12L, GREM1, RGS1, WFDC1, SNX20, CCR6, CALML3, ADGRL2, SBF1

Column: pcbi.1010761.s009.xlsx-Endo_GEMs-V5468
Genes (22): CYBRD1, C3AR1, TIGD7, GPR132, UBE2C, CHST2, PILRA, ENHO, BATF, PDGFRB, COL8A1, PDGFD, ZNF816, ACTA2, KIR2DL1, UBASH3B, MLC1, KRT15, RABGEF1, FANCA, NCDN, MPP7

Column: pcbi.1010761.s009.xlsx-Endo_GEMs-V5469
Genes (22): GTSF1, ZNF461, ADAP2, STXBP6, SDR42E2, FOLR2, AOAH, IRAG2, ACE, HSPB8, TMED8, CCL5, ALPK1, ADRB2, YY2, CH25H, RHOU, TYMP, GPR35, ZNF417, CSF1, ISLR

Column: pcbi.1010761.s009.xlsx-Endo_GEMs-V5470
Genes (21): KLRB1, MS4A7, ZNF317, ZNF646, CEACAM1, KDM5D, ARAP2, FXYD2, GPR183, FEZ1, RBKS, CCL3L3, HK2, CXCL14, DEFB1, NRL, ZC2HC1C, SAA1, PAK1, FCER2, ARAP1

Column: pcbi.1010761.s009.xlsx-Endo_GEMs-V5471
Genes (24): ZBTB16, PLXDC1, CXCL8, PIK3CG, SIGLEC10, ZNF395, FAM3D, SLC4A8, CACNA1A, TGM1, SRPX, EIF2AK3, CD226, CFD, PGLYRP2, KCNG1, GPA33, PROSER3, ICOSLG, PRSS27, LOXL1, ETV1, CR1, KCTD2

Column: pcbi.1010761.s009.xlsx-Endo_GEMs-V5472
Genes (25): IRF8, KIR2DL3, CD33, MGST1, CD3G, SPINK6, SPRR2G, KIF20B, SLITRK4, ANKRD36B, HCAR3, USP21, MMP1, DRC2, CACNA2D4, ENPP2, OASL, SPI1, S100A12, CLEC4C, PLAT, PRKAR2B, KLRC2, GABPB2, ZNF587B

Column: pcbi.1010761.s009.xlsx-Endo_GEMs-V5473
Genes (21): HP, APLN, IL21R, CD36, LAT2, S100Z, AK9, IL13RA2, KCNE3, ACSL1, RPAP1, IGFBP2, H1-2, SHISAL2A, PXYLP1, NATD1, NQO1, ZNF266, CLDN1, SLCO2A1, PTCRA

Column: pcbi.1010761.s009.xlsx-Endo_GEMs-V5474
Genes (25): ACTA1, MANBA, ZNF793, CNEP1R1, CHN2, SP140, AURKB, ZNF48, ACKR4, PARD6A, SNX22, FCRLA, AREG, NIBAN3, GEM, LST1, UCHL1, ARHGAP25, ADPRM, CATSPERG, RALGPS2, AHCYL2, CXCL3, SIGLEC14, CEBPA

Column: pcbi.1010761.s009.xlsx-Endo_GEMs-V5475
Genes (22): HNMT, TMOD1, DHRS3, ZNF500, BEST1, FAM117B, SOBP, PLA2G2A, PDZD4, CD4, MCTP2, RRAS2, EHF, ZNF597, CLEC7A, PRSS22, SLC35E2B, AHNAK2, ADGRF1, IL2RB, ZFAT, NR5A2

Column: pcbi.1010761.s009.xlsx-Endo_GEMs-V5476
Genes (18): C5AR1, KRT19, NMUR1, IER3, ZNF563, TTC9, FCGR3A, PLEK, CD40, SNAI2, LIF, IFI30, RHEX, INTS6L, AZGP1, ZG16B, CCDC88B, RELL2

Column: pcbi.1010761.s009.xlsx-Endo_GEMs-V5477
Genes (23): RPS27, CCDC152, GCNT4, ZNF296, LYNX1, STS, SEMA4F, TDRD9, TNFRSF11B, ABTB3, SFRP2, DAPP1, VNN1, RBL1, NUP43, DOCK11, BOLA2B, MTM1, THBS1, ZEB2, HACD4, ACTC1, TLR4

Column: pcbi.1010761.s009.xlsx-Endo_GEMs-V5478
Genes (28): PAGE2, PABPC1L, CCDC144A, KRT1, CHI3L1, SETBP1, KLF12, CD226, SLC8A1, C10orf95, PPM1L, H2BC15, ZNF783, GAB3, ENPEP, PRDM15, PTGDR, ZBTB16, MMEL1, PECR, FDXACB1, BCKDHA, SMCR8, ARHGEF6, C1QA, PLXDC1, APOBEC3A, MCF2L2

Column: pcbi.1010761.s009.xlsx-Endo_GEMs-V5479
Genes (24): RIC3, RDH5, SEC31B, OASL, ABCA2, TENT5C, LRP1, GFI1, CD38, KCNN4, ALDH3B1, TM7SF2, SLC16A6, IL23A, ZNF410, ENTPD1, APOA1, EPCIP, LEAP2, LAMP5, CD40LG, MMP13, AZGP1, TASL

Column: pcbi.1010761.s009.xlsx-Endo_GEMs-V5480
Genes (25): DOP1A, MS4A2, PRKACB, CPNE7, S1PR3, ZBTB39, GALC, EDN1, HMGB2, DMGDH, CDC14A, BFSP2, LTB4R, SOAT1, ABHD3, CLEC5A, ALOX5, ZC2HC1C, LILRA4, ANK3, VPS50, FBF1, PITPNM2, SUGCT, RGCC

Column: pcbi.1010761.s009.xlsx-Endo_GEMs-V5481
Genes (19): SATB1, DERL3, CLDN1, LRRC8B, NR2F1, RGS5, KBTBD8, NAP1L3, USP6, LRRC75A, MAP3K8, SYNPO2, ARK2C, CCL5, ZNF671, TOP2A, FMO4, SCT, RHOU

Column: pcbi.1010761.s009.xlsx-Endo_GEMs-V5482
Genes (22): PYGL, LRP1, E2F5, SCIMP, RAD51B, LASP1NB, PDPR, SLPI, DOP1A, RGS1, TXNDC16, VCAM1, PITPNM1, ZNF319, ZNF813, TNIK, RGS13, ITM2C, PCDH9, IL1RAP, PAEP, ZHX3

Column: pcbi.1010761.s009.xlsx-Endo_GEMs-V5483
Genes (21): GZMK, LRP3, MGST1, COL7A1, NDST2, OTOA, FAM184A, OTULINL, TMEM229B, KIAA0825, ZNF699, RAB20, CGAS, PRF1, SLC24A4, SMPDL3A, ALOX5, SPP1, R3HCC1L, DOCK2, FMO5

Column: pcbi.1010761.s009.xlsx-Endo_GEMs-V5484
Genes (23): PARP15, TATDN2, PSD4, AGMAT, PXYLP1, GRAMD1B, CCDC184, DAPL1, PLAU, MAN2A2, WNT10A, SLC1A7, CES1, FMO4, ADCY7, ALDH1A3, ZFPM1, RHOBTB3, FCN1, NAP1L3, SGIP1, ATP2A3, PITPNM2

Column: pcbi.1010761.s009.xlsx-Endo_GEMs-V5485
Genes (22): CPE, C1QC, ZHX3, CSF3R, PDP2, SPNS3, RELT, SDC2, MMEL1, RUNX3, SORT1, ZNF552, NAP1L2, ZNF468, RBM47, HSH2D, GDF10, TRIM59, ADAMTS6, PCSK5, EMILIN2, SMPD3

Column: pcbi.1010761.s009.xlsx-Endo_GEMs-V5486
Genes (22): GPR27, LMTK3, CLDN1, COL5A3, TF, ZNF585A, FFAR2, RIPOR2, SELP, MNDA, SLC4A8, NBPF9, PRDM1, ARSB, AGAP4, TNFRSF13B, CLDN3, UBE2C, GK, SEC31B, RFESD, LRP1

Column: pcbi.1010761.s009.xlsx-Endo_GEMs-V5487
Genes (19): CYP1B1, SIGLEC10, ATP1B1, LEPR, GPNMB, ITM2C, CCDC9, CCDC146, NRG1, TNFRSF12A, CD33, ELF3, SERPINB2, MMP9, ARHGEF6, IKZF3, LRRN3, ENO3, C1QA

Column: pcbi.1010761.s009.xlsx-Endo_GEMs-V5488
Genes (22): STAM2, BCLAF3, SERPINA1, DUSP2, SERPINB4, PLAC8, ZNF222, PCBP3, MYL1, CXCL3, LY75, IGFBP3, MMP10, HEATR5B, PITX1, LYZ, SYNM, TIAM1, CD160, THY1, DAPL1, TSGA10

Column: pcbi.1010761.s009.xlsx-Endo_GEMs-V5489
Genes (23): ZCWPW1, AGAP4, POU2F2, UTS2, CLDN7, CCL5, FBP1, SFRP1, ISLR, ZEB2, ABTB3, NPPC, SPINK5, SDC1, MYL9, FGL2, PRSS8, TANGO6, ZNF296, ACTR3B, IGSF6, CDCA7, TMEM63A

Column: pcbi.1010761.s009.xlsx-Endo_GEMs-V5490
Genes (23): ACP6, FAXDC2, ZCWPW1, ZNF703, BTBD9, ITGA10, L3MBTL4, CATSPER2, ZNF440, FBXW8, ZNF571, NEO1, LILRA4, PPP1R21, SLC9B1, ZNF182, SIMC1, KLHL26, CAMK4, ODAD3, SPN, FABP4, PHLDB3

Column: pcbi.1010761.s009.xlsx-Endo_GEMs-V5491
Genes (23): MTA2, L3MBTL4, KLRF1, PDE3B, KCNJ2, RHBDD1, SFRP1, TDRD9, KBTBD8, GOLGA7B, RPL23A, EHF, ANGPTL4, RBM47, ESCO1, CYBRD1, EGFL6, F8, CD86, C1orf162, NOD2, MEI1, LYPD3

Column: pcbi.1010761.s009.xlsx-Endo_GEMs-V5492
Genes (22): SLC51A, PRDM15, CD226, GAPDH, GPR162, PATL2, SUMO4, PRAM1, BFSP2, HIGD1B, ACTA1, PRICKLE4, TNFRSF11B, TXNDC16, ZNF571, AFAP1L2, PF4, JAML, TNIP3, NCF1, GZMM, TMTC1

Column: pcbi.1010761.s009.xlsx-Endo_GEMs-V5493
Genes (27): HSF4, GCNT4, ICOSLG, RLN2, FPR3, AHNAK2, TRABD2A, TMEM209, P2RY10, ZBTB26, KLRB1, AOAH, PTCH1, EHF, SDR16C5, NLRC3, SH2B2, RDH5, CSTA, C1QC, CENPV, FAM110A, ZNF775, ETV2, SERPINI1, MYL2, PANK4

Column: pcbi.1010761.s009.xlsx-Endo_GEMs-V5494
Genes (21): TPD52, BLTP3B, PRKAR2B, YPEL1, AKAP5, HCAR3, PLAC9, GATD3, TC2N, CCDC91, FCRLB, GPRIN3, CXCR2, PTGIS, TMLHE, MMP7, MS4A6A, CBFA2T2, OLFM2, ZAP70, RBP5

Column: pcbi.1010761.s009.xlsx-Endo_GEMs-V5495
Genes (22): CYP1B1, PIP, MGST1, PLEK, GAB2, AP1S3, SARDH, ASB1, ZNF597, LBH, TYMP, CES1, MTMR11, RASGRP4, RNF43, RSAD2, ACTA1, CA9, BST1, APOBEC3A, MS4A4A, VMAC

Column: pcbi.1010761.s009.xlsx-Endo_GEMs-V5496
Genes (18): PIK3CG, RETN, HCK, PDCD1, FMOD, NECTIN4, RAP1GAP2, CYTH3, NUSAP1, METTL16, HSD11B1, TNNC2, STC1, TRAPPC14, KLF8, FAM174B, USP9Y, SAMSN1

Column: pcbi.1010761.s009.xlsx-Endo_GEMs-V5497
Genes (21): CCNA2, TFPI2, PIK3CG, DEGS2, SAMTOR, HAVCR2, DPF3, KRT75, CHRNA1, NIBAN1, GEM, FHL1, MPEG1, AQP3, EBLN2, LRRC8D, CCDC144A, PLCL2, JSRP1, CENPM, PROCA1

Column: pcbi.1010761.s009.xlsx-Endo_GEMs-V5498
Genes (22): PTHLH, TDO2, PLEKHG3, LRRC15, NR4A3, TMCC3, CMKLR1, TMEM158, SMKR1, AHCYL2, PRF1, NEK8, ARL11, CLU, HEMK1, ZNF74, IL1RN, ZBP1, FCER1G, ZNF256, AKAP5, TMPRSS6

Column: pcbi.1010761.s009.xlsx-Endo_GEMs-V5499
Genes (21): GRK3, THAP6, PYHIN1, CD247, FBN2, IGSF6, BLOC1S3, HACD4, SDR16C5, KRT6A, CLEC4C, GPR183, CLEC5A, PTGDS, C17orf67, HHAT, HUS1B, AKR1B10, SIRPA, TDRD7, EEIG1

Column: pcbi.1010761.s009.xlsx-Endo_GEMs-V5500
Genes (23): BEST1, DIO2, GUCY1A1, ZBTB34, PTTG1, MEI1, INPP5B, RDH10, ANGPTL4, FCN1, SEMA4A, CA9, LAMB3, CCDC7, ACTG2, KLK11, CNNM2, SPATA2L, ZFPM1, CYB5R5, VSIG4, PLXNC1, RNF135

Column: pcbi.1010761.s009.xlsx-Endo_GEMs-V5501
Genes (24): LY86, CDK5R1, MSC, CLCA2, DGCR6, CSF2RA, FAM167B, TREM1, KCTD7, PRKCD, CPE, ZNF583, LYPD3, MYOM2, KRABD2, NTRK2, TRAPPC5, ARID3B, EGR2, CSAD, TPD52, ACBD4, SPINK5, TNFSF13B

Column: pcbi.1010761.s009.xlsx-Endo_GEMs-V5502
Genes (23): GAB2, ITGB6, ZNF461, GLE1, SLC27A2, ZFPM1, NTRK2, IPMK, CR1, SLC22A15, KLK10, RAP1GAP2, NOXA1, SLC46A3, RETREG1, GDPGP1, ZNF510, CRYAB, MS4A4A, C2, ZC2HC1C, AURKB, KRTDAP

Column: pcbi.1010761.s009.xlsx-Endo_GEMs-V5503
Genes (25): ESAM, PXYLP1, ARMC2, ZNF319, CD209, MCEMP1, SLFN12L, LRP3, RAB33B, FGFBP1, HSH2D, MT1F, PLAG1, ZNF808, ZNF107, ADGRG3, SMIM22, BNC2, TRAF1, PTX3, MPZL3, H4C8, SLFN13, SLA, KDM5D

Column: pcbi.1010761.s009.xlsx-Endo_GEMs-V5504
Genes (23): CXCL9, PLAC8, MYLK, PIP, FGD2, TMEM158, SLA, FGFBP3, CD24, DRC2, COL8A1, ZNF420, PIGR, SETBP1, ZNF345, FAM184A, JAM2, TREM1, SNX22, NBPF3, EMILIN2, OSBPL11, TBX21

Column: pcbi.1010761.s009.xlsx-Endo_GEMs-V5505
Genes (21): FBXO48, LYPD3, ZCCHC7, ZNF440, PIK3R1, GDF10, IL10RA, SMARCD3, SLC45A3, IL1B, PPP1R3F, ZNF181, LY6K, BORCS6, SDR16C5, PTGS2, GPRIN3, TK1, ALDOC, SLA, ODAPH

Column: pcbi.1010761.s009.xlsx-Endo_GEMs-V5506
Genes (24): MRPS24, C1QA, ZBED2, VEGFA, ARHGAP19, ARRDC4, KLRF1, SLC30A4, CH25H, ESR2, IKBKE, FDXACB1, ETV7, FGD3, KIF21B, NDOR1, RHOV, CCDC7, PDGFD, FCRL6, PARP15, DEFB4A, CD36, CCL5

Column: pcbi.1010761.s009.xlsx-Endo_GEMs-V5507
Genes (26): CD7, PGAP6, SAMTOR, KIF5C, GRK3, TMPRSS11D, SDR16C5, FBLN2, TGFA, MS4A6A, LYPD2, SLX4, PTCRA, ZNF8, KRT14, AFAP1L2, ZNF786, MATK, UTY, AGR2, THEMIS, SYTL3, SGTB, ASCL2, PTGDS, TMEM191B

Column: pcbi.1010761.s009.xlsx-Endo_GEMs-V5508
Genes (27): CD1D, FCHO1, SYT15, MYL1, RASSF4, FANK1, HBB, TGFBRAP1, TNFRSF12A, ZFP30, SLAMF1, BCO2, THBS4, UBE2C, CYP4V2, FANCB, CSF1R, ZNF844, SPINK6, PTCH2, LPL, KLHL27, HTRA3, COL5A3, FXYD3, FBXO32, ITGB4

Column: pcbi.1010761.s009.xlsx-Endo_GEMs-V5509
Genes (22): TREM2, GPR160, PDZK1IP1, CYGB, UBAP1L, TRIM46, SPAST, TMEM260, TNFSF4, CD2, CARMIL2, PAQR6, SYS1, SYTL2, PIK3AP1, SYK, RHOT1, MKI67, CPA5, UPK1B, ZNF563, SLC1A7

Column: pcbi.1010761.s009.xlsx-Endo_GEMs-V5510
Genes (24): C1QA, CA9, ZNF417, GATA3, DPP4, G0S2, ZNF502, ATP8A1, TAS2R4, FANK1, AJM1, TRIM14, SPINK5, MBOAT1, KLHL6, RHCG, MYEF2, VPS52, PILRA, GTF2IRD2B, MTMR11, SLC7A11, CD4, ITGAM

Column: pcbi.1010761.s009.xlsx-Endo_GEMs-V5511
Genes (25): NEU3, SIRAL2, PRG4, COL9A3, GPR82, COL1A1, HYPK, DOCK10, CST7, BEST1, KCNMB3, CTSV, CNTNAP3B, DEPDC5, HSPA6, KLHL17, SERPINE1, IL1B, ITGB2, ENPEP, BTBD9, IKZF3, AP1S3, EPHA4, VSIG4

Column: pcbi.1010761.s009.xlsx-Endo_GEMs-V5512
Genes (22): C2, PCSK5, GNG7, S100A2, LPCAT2, SAMTOR, LAT2, POU2AF1, SIGLEC14, FANCB, RLN2, MRGPRF, RPS29, SLC8A1, CIITA, CLDN4, CCR4, MMP3, FCRLA, KCNJ2, IL18RAP, APOBR

Column: pcbi.1010761.s009.xlsx-Endo_GEMs-V5513
Genes (22): KRT81, TUBGCP4, URGCP, ACSL6, AFF3, RBL1, RETREG1, CCL3, SH2D3A, FMOD, PPM1L, EPS8, PRRT2, FKRP, THBS4, LILRB2, AP5B1, ZNF675, PRMT7, ZNF461, PDZD4, AGR3

Column: pcbi.1010761.s009.xlsx-Endo_GEMs-V5514
Genes (21): PARP8, NIBAN3, SLC7A11, S100Z, SBSN, NEU3, PRDM15, SIRPB2, RNASE6, GLT1D1, PIK3AP1, HNMT, PTN, CD6, ZNF587B, SLC36A1, EPHB6, CATSPER1, ZNF419, WFDC1, CARMIL2

Column: pcbi.1010761.s009.xlsx-Endo_GEMs-V5515
Genes (24): POLH, PPM1N, CD33, S100B, HK3, ALDH3A1, PYHIN1, ARRDC4, ATP2A3, NLRP3, TXN, UBAP1L, LIPT1, CCDC142, FRZB, CCL3L3, IL17A, ADA2, GARIN2, CKAP2, OMA1, MCEMP1, DUOX2, MACC1

Column: pcbi.1010761.s009.xlsx-Endo_GEMs-V5516
Genes (24): LRRC37B, P2RY8, GLIPR2, LUM, CDH23, CXCL9, ZNF585B, TRABD2A, PTCH2, EPCIP, ESR2, TPSAB1, XCL1, AURKB, CD79B, JSRP1, MAML3, C5orf22, ZBTB39, DLC1, ZNF461, DRAXIN, PTCRA, CCL23

Column: pcbi.1010761.s009.xlsx-Endo_GEMs-V5517
Genes (23): SLC36A1, CYP24A1, RIPOR2, SARDH, DMGDH, PTGES, EGR2, KIF5C, MAGIX, ADAM12, THBS4, PCBP3, SHD, CCL4, CLCA2, EREG, HSPA1L, CDKN2A, TCHP, WDFY4, KIF19, RNF43, CCDC3

Column: pcbi.1010761.s009.xlsx-Endo_GEMs-V5518
Genes (27): ALDH1A1, S100A4, NTS, STX1A, TMEM158, PITPNM2, GPC3, CIMIP2B, PARD6A, TNNT3, HSF4, BRICD5, LPAR2, TXK, ZNF783, CABLES2, FGF7, UCN, IL2RB, FLVCR2, ZNF793, GMEB2, CAPN12, PRRX1, LRRK2, ZNG1B, F13A1

Column: pcbi.1010761.s009.xlsx-Endo_GEMs-V5519
Genes (22): ALOX5AP, SPINT2, MYL1, CIMIP2B, MMP23B, PYHIN1, MAOB, CCL5, CRTC2, NBPF10, HACD1, CD247, SNAI3, NCF1, ZNF568, DAPK2, MICAL3, TIGD7, ZNF816, CYSLTR1, SERPINB2, IL9R

Column: pcbi.1010761.s009.xlsx-Endo_GEMs-V5520
Genes (24): OLFM2, CD8A, FGF7, ICAM1, AP1S3, TGFA, DOP1A, CD248, ZNF880, S1PR3, ZNF382, CEACAM5, NLRP1, FPR1, APOE, GATA2, TDRD7, IL18R1, ACTC1, RGL4, GK, PYHIN1, SIGLEC10, GTPBP10

Column: pcbi.1010761.s009.xlsx-Endo_GEMs-V5521
Genes (23): NBPF14, FGF7, NACA2, BCDIN3D, LRRC17, PITX1, FIG4, ACTR3B, FGFBP2, PTGS1, GTSF1, P2RX7, CST6, MMP7, C3, ACKR4, ZNF484, TLR5, CCDC180, SMKR1, IKZF3, H3-5, LRRC7

Column: pcbi.1010761.s009.xlsx-Endo_GEMs-V5522
Genes (23): CD2, CTSW, RASSF4, H1-3, MAP9, SUMO4, SRPX, CXCL6, FGD2, ALDH1A1, RGS18, SPI1, C5orf22, RBL1, HAVCR2, SLC39A8, HSPBAP1, DAPP1, MARCO, SEZ6, NKD2, GPD1L, GASK1B

Column: pcbi.1010761.s009.xlsx-Endo_GEMs-V5523
Genes (25): STAT4, CTSW, GATD3, TGFBR1, SH2D3A, PCOLCE2, NCF2, ICOSLG, PID1, SOX2, PRF1, ABCB4, ZNF14, FBP1, SLC60A2, CYP24A1, ZNF611, WDFY4, LRRC7, CENPM, HSPA6, NAIP, NOD2, CBX7, ENPP4

Column: pcbi.1010761.s009.xlsx-Endo_GEMs-V5524
Genes (26): FCGR2B, HGF, BCL2A1, SHLD1, CCL19, PRR7, ADGRF1, ZNF77, ADAMDEC1, GNAO1, MTFP1, GPR65, ZNF778, MPEG1, LILRB3, CDC42EP4, ALDH1A1, TACSTD2, SAMSN1, C2CD2L, MACC1, SIGLEC14, TSPAN1, MYL2, ADCY7, CABP4

Column: pcbi.1010761.s009.xlsx-Endo_GEMs-V5525
Genes (23): COLGALT2, OTULINL, HSPA1L, GPR160, GPR183, ZCWPW1, DERL3, NPIPB4, FDCSP, BDKRB2, PGD, CLMN, ZNF398, BCLAF3, S100P, LRRC7, CCDC88B, CSF1R, TMPRSS11D, HGF, KLRC1, CDC42EP4, HUS1B

Column: pcbi.1010761.s009.xlsx-Endo_GEMs-V5526
Genes (21): TMT1A, ZNF324, CD38, ZNF180, CCL5, IL7R, FGR, SFN, GRAMD1B, HS3ST3B1, RFLNB, NUP210, LILRA4, IVL, FXYD2, USP35, CDC20, RNASE6, SLC9A6, CXADR, SAMTOR

Column: pcbi.1010761.s009.xlsx-Endo_GEMs-V5527
Genes (25): KBTBD11, ADGRF1, GUCY1A1, EIF2AK3, PLEKHH2, SLAMF6, CXCL13, CFD, ZNF844, TNFRSF13C, TXNDC16, APOE, SSX2IP, RPS6KB1, ACTA1, LETM2, LCN2, ZNF107, UCN, ZNF564, FCRLB, ABHD18, PRSS57, CCDC88B, PLEKHA2

Column: pcbi.1010761.s009.xlsx-Endo_GEMs-V5528
Genes (27): PFKFB4, CLDN3, IL12RB1, ZCWPW1, VMAC, HSP90AA1, FOXO4, C5orf22, RBM47, FXYD1, RNF43, MYL2, FTH1, OLIG1, SIRPB1, PADI4, SNX10, COL14A1, EREG, TDO2, TMOD1, BMAL1, TOP2A, SHISAL2A, DNAJC27, NATD1, ACCS

Column: pcbi.1010761.s009.xlsx-Endo_GEMs-V5529
Genes (23): SIGLEC1, DERL3, ZNF879, NOTCH3, NUDT7, FAM162B, LCAT, TPRG1, BCOR, FAM169A, TMPRSS11D, ITGB8, ENPP4, KLRB1, SH2D1B, BEX2, PAEP, PLCL1, CLIP4, ERP27, GOLGA7B, ASPM, B3GNT7
